Gene lists read by software from the paper's tables and supplementary files (Rummagene). Names were converted to human gene symbols, whatever the organism studied; row order is not kept.

Genes (6): CD63, HSPA1A, PDCD6IP, CD81, CD9, TSG101
Column: pharmaceutics-15-01418.nxml--sEVs_Proteins
Caption: All of these can be utilized as trustworthy sEVs identification markers, as shown in **Table 1**  sEVs common protein markersCD63CD9CD81TSG101ALIXHSP70

Paper: PMC10223436
